Paper: PMC3400757
Gene lists read by software from the paper's tables and supplementary files (Rummagene). Names were converted to human gene symbols, whatever the organism studied; row order is not kept.

Column: 401_2012_1003_MOESM1_ESM.doc-2-Gene_abbreviation
Caption: Supplementary material 1 (DOC 1950 kb)
Genes (30): ADRM1, APP, ATG12, BACE1, CAMK2A, DAB1, DLG4, GABRA5, GABRB2, GFAP, GRIA1, GRIA4, GRIN1, GRIN2A, GRN, HSPA5, MAP1LC3A, NEDD8, PSEN1, RIMBP2, SIRT1, SNAP25, STX1A, SYP, TRIP12, UBE2K, UBQLN1, UCHL3, UCHL5, YWHAZ

Column: 401_2012_1003_MOESM1_ESM.doc-3-Gene
Caption: Supplementary material 1 (DOC 1950 kb)
Genes (27): ADRM1, APP, ATG12, BACE1, DAB1, DLG4, GABRA5, GABRB2, GAPDH, GFAP, GRIA1, GRIA4, GRIN1, GRIN2A, GRN, HPRT1, HSPA5, NEDD8, PSEN1, SNAP25, STX1A, SYP, TRIP12, UBE2K, UBQLN1, UCHL3, UCHL5
